Source: Rummagene, which extracts columns of genes from supplementary tables. Genes are given as human symbols even where the study used another organism, and not in the table's order.

Genes (11): BBS9 C12orf57 C2 C3 C4A C5 C6 C7 C9 PLAC8 SUPT20H
Column: datasources_sg_final_wrae183.xlsx-Data1-Unnamed_4; datasources_sg_final_wrae183.xlsx-Data3-Unnamed_1; datasources_sg_final_wrae183.xlsx-Data6-Unnamed_1; datasources_sg_final_wrae183.xlsx-Data9-Unnamed_1

Paper: PMC11630254
